Paper: PMC10036554 (part 1 of 7)
Source: Rummagene, which extracts columns of genes from supplementary tables. Genes are given as human symbols even where the study used another organism, and not in the table's order.

Column: 41467_2023_37353_MOESM10_ESM.xlsx-Sheet1-Unnamed_1
Caption: used for each cell class at each classification layer are provided in Supplementary Data **7**  Supplementary Dataset 7
Genes (97): ADAMTS12, EMP1, COL3A1, GJB6, BICC1, TNFRSF4, HES4, SLC25A33, ARHGAP6, C1QA, IL23R, ACSL5, SAMD11, ADIRF, GNG4, AQP5, ACSL1, MIB2, ACTG2, TLCD4, RNF220, RBP7, AGR2, ASRGL1, DDOST, PTGER4, CREB3L1, CD248, ASB2, AKR1C2, RERE, ANXA1, RCC2, SELL, ABCC3, LTK, COL6A1, ARHGEF12, BHMT2, PBX1, SFRP4, EPCAM, ASCL2, NOC2L, FCRL5, KRT81, ECE1, CTAG2, CDA, ATP13A2, CRABP1, DFFA, EFHD2, ACTR3B, C1QL1, MEDAG, CHRNA3, MIA, PDZK1IP1, FBXO2, TRNP1, SRM, ALDH3B2, KRT5, TMEM125, FOXR1, STMN1, TNFRSF14, FCRL1, ZNF683, ANGPTL7, DHCR24, GZMH, PRDM2, MXRA8, AEBP1, ALOX15, DHRS3, BAALC, SFN, DPF3, AMBP, TNFRSF25, ELAVL4, TPM2, SPOCD1, RCAN3, EPHA2, FGR, TNFRSF18, AGT, CSTA, VWA1, RUNX3, RAB34, NEXN, ADAMTS6

Column: 41467_2023_37353_MOESM10_ESM.xlsx-Sheet1-Unnamed_2
Caption: used for each cell class at each classification layer are provided in Supplementary Data **7**  Supplementary Dataset 7
Genes (115): SMAP2, C4BPB, PLAU, SPEN, BMERB1, DIRAS3, CAV2, RHEX, AKR1C1, DPF3, CD70, CAMK2N1, COL1A2, AMBP, APOA2, SLAMF7, AKR1A1, AQP5, CHRNA3, S100A9, CLDN11, DHRS2, PLEKHO1, GZMK, C1QC, CTSK, MMP23B, PGD, CCN1, PKP1, AGR2, SNCG, RCAN3, CITED4, POSTN, ARHGEF12, RGS5, CADM2, IFI6, ATAD3B, NBL1, LMO4, AR, TMEM52, AHNAK2, ASCL2, BMP4, LEF1, AGR3, TNFRSF4, FGR, BCAS1, SERINC2, FCRLA, AOAH, CDC42, CD34, BAMBI, STMN1, ADAM12, ANKRD28, MIA, NUAK2, HOOK1, NPPB, TMEM51, ALDH1A1, ALDH3B2, SYTL1, RORC, SRM, CCDC80, CD200, THEMIS2, ABLIM1, CDKN2C, HHIP, MALL, BHMT2, ADAP1, RUNX3, TNFRSF25, KIF1B, CD8A, CD2, G0S2, CLMB, BICC1, CADM3, COXFA4L3, CTAG2, ADIRF, TGFBI, PDZK1IP1, JUN, HSPG2, DNAJC6, TNFRSF9, SLC45A3, SIGLEC6, MLLT11, ASB5, COLEC11, FOLH1, LY86, RBP7, ZNF593, CRABP2, TRABD2A, GREM1, LCK, JSRP1, CREB3L1, ID3, ACOT7

Column: 41467_2023_37353_MOESM10_ESM.xlsx-Sheet1-Unnamed_3
Caption: used for each cell class at each classification layer are provided in Supplementary Data **7**  Supplementary Dataset 7
Genes (124): LAMB3, RCAN3, CCL2, STMN3, ADORA1, LPXN, ZNF593, EPB41, GZMA, ZNF683, HHIP, CDH17, CDH2, MCOLN2, S100A8, ADIRF, UPK1B, CPE, ST14, KLK5, HOXB13, CD8B, PDE4B, PPT1, TINAGL1, CSTA, AGR2, LHX9, AK4, IFI30, CXCL13, LCK, C1QB, CAMK2N1, COL17A1, CDH6, COLEC11, MPZ, STMN1, EDN3, ANKRD30A, S100A4, ECE1, TGFB2, CCM2L, RALGPS2, BAMBI, PLEK2, DRAM2, CD84, RNF220, CAVIN3, VCAM1, ID3, GAGE2A, PLOD1, THY1, MEX3A, PIP5K1A, SLC34A2, CD1C, CDA, ATAD3A, TCF7, TNFRSF9, SFN, FGR, CRABP1, C1QA, AGMAT, COL3A1, APOB, CALML3, GAL, XCL2, MYCN, SYTL1, CAPN8, CD2, RHEX, B3GNT3, RGS1, COL4A2, CSAG1, KRTCAP2, PAPPA, CD22, NUAK2, AKR1B10, BHMT2, CA12, CNTN1, PTPN22, SLC4A10, APOE, PTPRC, AKR1B1, ARHGAP6, CP, CCDC152, RHOC, LMNA, INHBA, MAGEA3, FOLH1, AGTRAP, MAL, AMBP, C6orf15, AXIN2, COL11A1, MAPKAPK2, CCDC80, AKR1C2, HAND2, NEXN, GPX7, FOXJ1, PNRC2, CNN3, CCDC144A, ANKRD1, MBOAT2, HLA-C

Column: 41467_2023_37353_MOESM10_ESM.xlsx-Sheet1-Unnamed_4
Caption: used for each cell class at each classification layer are provided in Supplementary Data **7**  Supplementary Dataset 7
Genes (122): C1orf162, TAGLN, ST6GALNAC3, COLEC11, NFIA, BMP4, FCGR2B, GAGE2A, SFN, HSPG2, ENOSF1, HAX1, INHBA, CCR6, HP1BP3, STMN1, CYB561, GBP2, FCER1A, SYNE4, BCAS1, TNFRSF1B, FOXQ1, CDH15, GJB5, COL16A1, PPM1J, HAMP, SERINC2, PIK3R3, CRABP2, CASP1, CEACAM6, TNFRSF18, ZEB2, AK5, CD40, MAGEA4, INA, HPN, EPCAM, ZNF593, FOXJ1, SNAPIN, MYL9, TNNT1, TFPI, SPDEF, ACTG2, AGR2, ZCCHC17, PDE7B, CCL26, DPYSL3, AGT, FOS, ATP6V1B2, ANXA1, FCMR, RUSC1, NES, CCL2, MCOLN2, APOA1, CD1E, C1QC, SRRM1, CSTA, CLDN16, JUN, GULP1, TGFBR3, MLLT11, CALB2, LCK, PFKFB2, FCRL5, PLAU, ECM1, CDX1, KRT6A, ALDH2, AKR7A3, XCL1, PAX8, BAIAP2L2, IFI6, RUNX3, RAB31, ANKRD1, SELL, CCR7, ITGA1, AKR1C2, DCDC2, CCDC144A, RHOC, DPT, ARID1A, CD2, RGS1, SFRP4, HOXB13, SLAMF7, DKK1, MARCKSL1, ADAMTS12, ID3, BNIP3, LEF1, COL4A2, CLDN11, CRABP1, PYHIN1, ARHGAP18, PGD, ARTN, CHN1, CRH, KLHL35, MRPS15, PDIA6

Column: 41467_2023_37353_MOESM10_ESM.xlsx-Sheet1-Unnamed_5
Caption: used for each cell class at each classification layer are provided in Supplementary Data **7**  Supplementary Dataset 7
Genes (129): CADM3, SDC3, RGS1, CA2, FOXP4, FCER1G, CD247, LHFPL6, CCL5, TNFRSF18, EPHB2, SOX11, CDH6, COL1A2, ARHGEF26, EFHD2, KLK2, PODN, COXFA4L3, BAIAP2L2, NBL1, MEDAG, PLBD1, APBB1IP, GJB3, TCF7, C1orf122, PPT1, COBLL1, DPPA4, EVA1A, FGFBP2, SYF2, LY9, CCL26, IGFBP2, BEX2, AHNAK2, COL16A1, GJB6, TMEM54, TRABD2A, CA12, CDX2, ITM2C, MAGEA6, SH3KBP1, SDC1, CDH13, MRPS15, PLS3, DCDC2, PNRC2, SERINC2, BMP7, CTAG2, SH2D2A, MAL, SPON2, FCER1A, ERBB2, KLK5, CTLA4, DNAJC6, CAMK2N1, EMX2, RAB25, ID3, FOXR1, FOXJ1, GLUL, ZCCHC17, MACF1, BAMBI, BSPRY, PKN2, CRABP2, DHRS2, GYPC, TINAGL1, APOD, FAM20C, RASIP1, APOB, SPARC, MRTO4, BCL11A, ARHGAP32, HGF, THBD, ZNF593, CLDN11, PYHIN1, PAX8, RXRG, FCRL6, UBAP2L, CADM1, LCP1, FOLH1, CAV2, TLCD4, APOA1, MARCKSL1, CRABP1, PBXIP1, ARID1A, CDA, PNMA5, ADGRL4, PPM1J, HPN, APOA2, F12, C1QB, CD2, HAND2, F3, KRTCAP2, KCNMA1, PLEKHO1, UPK1B, SFN, CNRIP1, LRRC61, GBP5, SERPINA1, AK5, APOE

Column: 41467_2023_37353_MOESM10_ESM.xlsx-Sheet1-Unnamed_6
Caption: used for each cell class at each classification layer are provided in Supplementary Data **7**  Supplementary Dataset 7
Genes (123): AKR1B10, C1orf162, GUCY1A1, SLAMF7, GNLY, MEDAG, FCRLA, PKN2, CA12, POSTN, PDE4B, MAGEA6, ICOS, AR, CLDN3, APOB, ARL4C, MARCKSL1, ERLEC1, KLK2, EMILIN1, WNT7A, ASCL2, FOSB, PRKACB, PPP1R14A, TTLL7, ACTN1, TMEM158, TMEM54, SACK1A, IL32, RSRP1, ADORA1, C1orf122, CD8A, RGS5, FST, GAL, LMNA, CLEC7A, EPN3, PNMA5, GATA2, PODN, AMIGO2, ID3, FCMR, PBXIP1, SERINC2, FGG, F5, PDIA6, SH2D2A, MRPS15, CDA, LAMTOR2, PSMB9, CDH13, STMN1, RGS1, CALB1, FHL2, ARHGAP29, SSX2B, DPYD, SSX1, TINAGL1, KLK3, MPZ, NRXN1, ITGA1, SLC16A3, SEMA4A, ATP1B3, KISS1, FCER1G, GRB7, CLIC4, MESP1, SCN9A, FGF18, IFI6, C9orf152, FCGR3A, CLSPN, FCER1A, PRICKLE4, KLK7, EBNA1BP2, WFDC2, CRABP2, CCDC57, CKB, APOA2, CITED4, SCG2, BAMBI, MDFI, CMC1, COL1A1, PKDCC, GLUL, LEPROT, DLX5, CLDN16, TIGIT, FCRL5, PPP2R2B, AKR1A1, ITM2C, PEA15, INHBA, SFN, NMB, PSMB2, FGFBP1, BCAS3, LIMCH1, PYHIN1, CNRIP1, PRSS3, AFF3

Column: 41467_2023_37353_MOESM10_ESM.xlsx-Sheet1-Unnamed_7
Caption: used for each cell class at each classification layer are provided in Supplementary Data **7**  Supplementary Dataset 7
Genes (133): CDA, UGP2, CDH15, AXIN2, NOTCH2, MRPS15, IGF2BP1, FERMT1, OLFML3, FAM89A, AXL, SFT2D2, S100A16, CLDN1, SELL, SSX2B, TGFBI, PGM1, FGF18, GJB3, IGSF10, TRAPPC3, ERBB2, FCGR1A, RXRG, TOX2, ITGAX, EFNA5, C1orf162, PRSS12, SLAMF7, TGFBR3, PTPN14, FCER1G, BICC1, PYHIN1, KLK4, PAGE5, FGR, SPESP1, C1S, PRRX1, PHOX2A, MATK, SEMA4A, AKR1C1, CSTA, KISS1, KCNMA1, PDZK1IP1, BMP4, COL1A2, CCN1, CD8B, MAL, SDC1, DPYD, IGF2BP2, RCSD1, ASAH1, ID2, ARTN, CUBN, CD1D, CAPS, EMILIN1, CCR7, CRABP2, EGFLAM, TMIGD2, ASAP2, LYAR, EBNA1BP2, MAGEA4, DHRS2, RGS13, CNRIP1, LBH, PRSS3, DKK1, TSTD1, TINAGL1, WNT5A, PI3, MED12L, CCDC57, APOB, RGS1, SH2D1B, FOXP1, NR0B1, CXCL1, HAND2, CRB3, CSAG1, MGLL, CD46, CALML3, PPP2R2B, COBLL1, CLSPN, FCGR3A, C1orf54, POMC, C1orf122, RBPJ, LY6D, ITM2C, ST6GALNAC3, HOXB13, APOC3, CD52, EMX2, STMN1, FOXJ1, BIN3, FAM167B, KLK3, RPP25, BCAS3, FCGR2B, PTBP2, PRICKLE4, KRT81, GNA15, FST, MARCKSL1, CPA4, SERINC2, TMEM37, CD8A, MYADM, DPEP1

Column: 41467_2023_37353_MOESM10_ESM.xlsx-Sheet1-Unnamed_8
Caption: used for each cell class at each classification layer are provided in Supplementary Data **7**  Supplementary Dataset 7
Genes (128): TIE1, MAPKAPK2, COL5A1, LCN2, HCLS1, MRPS15, PNMA5, ARHGAP15, BICDL2, LY9, RGS2, PRELP, LY6K, RNF212, IFI27, GRIA2, MAL, LRATD2, KLF2, NOTCH2, CXCL13, MIA, FLNB, ATP6V0C, EDN3, BOK, SFT2D2, MGLL, C1orf122, TMEM45A, LEF1, GLUL, MSMP, FAM133A, RARRES2, FAM167B, COL1A1, ERLEC1, TUBA4A, CDC42EP5, APOC3, USP49, TXNIP, TMEM54, KCNK3, SP140, AAK1, CD8B, ATP1B1, DHCR24, RGS16, MEOX1, MARCKS, C1orf21, BIK, CNN3, BICC1, FCRL6, FGF1, TPD52, HMGA2, EGFLAM, MAB21L2, HAND2, IGFL2, SH2D1B, LAD1, CLDN1, SFRP4, C1orf54, IL4I1, BIN3, PTPRF, IL1RN, CLDN16, NBPF14, APOE, TMEM125, GATA3, GIMAP4, EMP1, EBNA1BP2, FGF18, FXYD3, CD2, BHLHE40, CALD1, SPON2, AXL, COLEC11, RHEX, SPDEF, CD1D, S100A1, EPB41L2, SYNPO2, TSPAN1, THEMIS2, HPN, TACSTD2, KLK4, PLEK, ADAMTS12, AK5, CPE, RAB13, GLRX, DHRS2, DPYD, CD247, CYTL1, ASGR2, B4GALT3, CYB561, HMGN2, CDC20, VIL1, DCDC2, BIRC7, NT5E, FGFBP1, UNC13D, CD1C, SELL, AKR1C2, YRDC, PBX1, CD8A

Column: 41467_2023_37353_MOESM10_ESM.xlsx-Sheet1-Unnamed_9
Caption: used for each cell class at each classification layer are provided in Supplementary Data **7**  Supplementary Dataset 7
Genes (134): AZGP1, NRXN1, CYP1B1, UCHL1, TTLL7, COL6A2, TOR3A, CD8B, DENND1B, FCRL6, DIO2, TBC1D8, CD1C, SNCG, FST, EMX2, DHCR24, GCHFR, F3, SOX11, MARCKSL1, PLEK, CCDC80, MED1, PHOX2A, MAL, PIK3R3, FGR, ASGR2, ADAMTS12, KCNN2, FCGR3A, C1QL1, MNDA, CDC20, PEG3, ACTA2, SORT1, CDH17, AXL, FGF1, ANXA3, GREM1, OSR1, GIMAP1, GZMK, SULF1, CSF3R, BIRC7, SLC2A1, LMNA, NBPF19, SCN7A, MSMP, IFT57, SFT2D2, CAPN3, SFTA2, TPM3, NBPF14, EBNA1BP2, LAPTM5, OLFML3, MRPL37, KLRB1, FERMT1, FIBIN, FXYD3, TACSTD2, GALNT14, TSPAN1, PLPP1, VIP, CAV1, PGF, FAM9C, IL6ST, PKP1, C1orf21, ECM1, DAPK2, ITM2C, PLCXD2, SPINK2, NES, PAGE5, THBS1, FCER1G, ELF3, GPC3, SLC45A3, COL6A1, EDN3, GNLY, STEAP2, CSTA, HNF1B, HOXA10, C1orf122, FOXR1, MSC, ITGA2, LTB, GAMT, MAGEA3, CLDN11, COL1A2, NMU, HGF, KRT14, DCN, RAB13, TRABD2A, CLDN3, CD28, CCN1, SELL, BMP4, EFHD2, BYSL, ST6GALNAC5, RALGPS2, PODXL, GJB3, FABP6, CDC42SE1, INA, DNASE1L3, DUSP2, PFKFB2, MRPS15, SLPI, SPINT1, MEIOB

Column: 41467_2023_37353_MOESM10_ESM.xlsx-Sheet1-Unnamed_10
Caption: used for each cell class at each classification layer are provided in Supplementary Data **7**  Supplementary Dataset 7
Genes (136): MPPED2, GEM, GPA33, IL1R2, DNM3, GATA3, GRIA2, IRF2BP2, MAB21L2, MAOA, PAX8, ASAP2, DAB2, OXNAD1, CDC20, BHMT2, ARHGAP29, DHCR24, PRAC1, FIBIN, IRX2, SSX1, BCAM, TGFA, SH2D1B, RHOC, PKP1, GREM1, C6orf132, GCLM, GJB5, ID4, FCER1A, ICOS, PDLIM4, CD74, CD8A, CYP1B1, HGF, SMAP2, CTSK, PTBP2, PLAUR, ZEB2, GZMA, TRAF5, MACROH2A2, MRPL37, CDX1, CAV2, UCHL1, HOOK1, RGS5, PARP8, MT1A, RAB25, ITGA6, EBNA1BP2, FGF5, SIDT1, CA12, AK5, FCGR2A, BMP7, PLOD2, ICAM2, G0S2, EFEMP1, SSX2B, FOXR1, HPGD, CD34, OLR1, GPR155, EDN3, CTSV, LMNA, KRT5, PLEK, CDH6, RASSF4, HOXA7, RGS1, KLK5, NCR3, MAPKAPK2, LAMTOR2, PASK, KRT81, TCF7, RORA, C5orf46, NBPF19, F3, AP1M2, GNG12, EAF2, IFI44L, KLK2, COL5A1, CNTN1, TUBA4A, ELF3, SLAMF8, NPR3, H2AC20, CD1E, SCN7A, CEP15, CLU, TIE1, MAL, MAGEA3, WWC1, ZAP70, PTPRC, RAC2, COXFA4L2, COL6A2, UPK1B, C12orf75, RARRES2, LRRFIP2, COL4A2, KCNH2, PGAP3, VCX3B, SMYD3, ITGA1, ADAM12, MACROD2, TRAF3IP3, PLEK2, CNRIP1, SH2D2A, PPT1

Column: 41467_2023_37353_MOESM10_ESM.xlsx-Sheet1-Unnamed_11
Caption: used for each cell class at each classification layer are provided in Supplementary Data **7**  Supplementary Dataset 7
Genes (136): DOK2, CDX2, MMP28, ABCE1, TRAT1, LBH, KLK3, CEBPD, SMIM22, NPPB, AR, KRT6A, GYPC, ATOH8, PRAC1, EPN3, PYHIN1, CITED1, PTPRF, TMEM52B, FGF18, HSPB6, ARHGAP30, NRP2, FBXO2, RNASET2, GLRX2, CRHBP, CCT5, HLA-DRA, ARL4C, CCN1, HOXC10, RAB25, VCX, ASRGL1, CX3CR1, S100A13, KCNMA1, STC1, TRPV2, TNFRSF18, PLAC9, CD247, GPRC5A, PEA15, IQGAP2, SCN9A, IL1R1, S1PR1, LGALS4, EVA1A, FGFBP2, DPYD, RHOC, HCLS1, PPP1R12B, IFI16, CTAG2, SLC34A2, CD70, PFKFB2, LMNA, TRERF1, CCDC50, SNORC, FGB, CYP4F3, FOXJ1, ARHGEF35, PITX1, CD8B, BHLHE40, COL2A1, INHBA, CD74, JAK1, MNDA, PTRHD1, PGF, TGM2, RGS13, CDC20, FCGR3A, BGN, LAMB3, BICC1, VWA1, SACK1A, GNLY, CD36, ITGA10, KRT14, BCL11A, GRIA2, TIMP4, NOSIP, POMC, PRICKLE4, FOXP1, COL5A2, PIK3R3, MRPL37, HS3ST1, F3, GBP4, HAVCR2, SMAP2, TNNC1, PNMT, S100A16, CD96, CRABP2, H2AC20, SSX1, CYP4F11, HS3ST3A1, SLAMF8, P4HA2, GREM1, GCSAML, TFAP2B, FZD3, COL6A3, CAPN3, SDC1, OPN3, VAMP8, JSRP1, HHIP, PRAC2, CD40LG, EPHB1, CNN3, MAP1B, GNA15

Column: 41467_2023_37353_MOESM10_ESM.xlsx-Sheet1-Unnamed_12
Caption: used for each cell class at each classification layer are provided in Supplementary Data **7**  Supplementary Dataset 7
Genes (129): EML4, TC2N, SOX17, CDH2, RAB25, SORT1, CD53, AGPAT2, CREB3L4, LMNA, VIP, GPR87, REL, CD96, CLDN3, VGLL1, EFEMP2, SNX9, GCLM, ID4, FCGR2A, RBP7, ART3, USP49, PDLIM4, CREB3L1, FCRL6, ZBTB16, PRAC2, BTG2, FCER1G, CBR3, ARHGAP15, KCNMA1, SMCO4, PALMD, RHOH, TMEM88, PRSS21, ZEB2, FGFR4, COL9A3, SCGB2B2, FBLN2, PHLDA3, COXFA4L3, C9orf152, RCSD1, GNG12, SLC35F3, RRAD, BRIX1, NPY, HOXC13, FCGR3A, MT1G, VCX3B, SMC6, S100A16, TACSTD2, LAPTM4A, ITGA10, COL6A1, SEL1L3, S100A13, MACROD2, VAMP5, HMGA2, LIMCH1, CD40LG, CD74, PLAC8, OLFML2B, AGT, FGFR1, IGFBP2, DIO2, ICAM2, G0S2, TFDP2, MT1M, MAB21L2, CNTN2, FCGR2B, ATP1B1, CSAG1, S100A2, DAAM1, IGF2BP1, PAX8, ARMH1, HBE1, PRUNE2, ARHGAP30, COL3A1, FGF18, LY6D, FOLH1, IRF2BP2, XCL2, CADM1, HLA-DRB5, C1orf162, TRAT1, ZNF683, KRT5, MAT2A, NREP, KLK4, ERBB2, NFIA, ARHGAP29, RHOC, DUSP2, DPYD, TIGIT, FGB, ERI3, KCNH2, AR, TSTD1, CAVIN3, ATRAID, PROC, FCER1A, HS3ST3A1, RAB32, SYNPO2, LY6K

Column: 41467_2023_37353_MOESM10_ESM.xlsx-Sheet1-Unnamed_13
Caption: used for each cell class at each classification layer are provided in Supplementary Data **7**  Supplementary Dataset 7
Genes (136): TINAGL1, CRABP2, CD28, CDK18, CHST2, LYAR, CRYAB, FCGR2B, OPN3, AFF3, BACH2, FXYD3, TNNC1, KISS1, RAB13, CDH6, TXNIP, KLRD1, PRUNE2, LCN2, EFHD1, LEPROT, S100A13, SERPINA1, MMRN1, FABP4, LY6K, TIGIT, MRPL37, CAPG, PLEK2, CREB3L1, C1orf21, BAG2, MAGEA3, S100A16, PMP22, BSPRY, CREB5, MYOT, TGFBI, PRICKLE4, S100A2, DCDC2, FGG, IRX5, SHISA4, LEF1, MLLT11, S100A9, SCG2, AQP3, TM7SF2, USP49, ASCL2, CKS1B, ITGB4, CCN1, CDKAL1, SULF1, MYB, CMC1, PHOX2A, CNRIP1, SCG5, AAK1, DPT, DEGS2, CADM2, SELENOP, JCHAIN, RHOF, DKK3, TFF3, KRT6A, COL6A2, ATP1B1, HLA-DRB1, IGF2BP1, CTAG2, DLK2, IL7R, TSTD1, FBXO2, CD74, GAGE1, HGF, PMEPA1, ITGA6, CDC123, ZEB2, MT1F, GPA33, PPP1R2, FLG, POMC, RCSD1, AK5, ADAM8, MMEL1, CREG1, SLAMF7, KCNMA1, C1orf162, STMN3, DUSP23, S1PR1, KCNK1, CPM, CD248, CHPF, HAS2, CYB561, SYNPO2, LY6D, LRATD2, PAX8, COXFA4L3, FCGR3A, IGF2, ETV1, TMPRSS2, SDC2, YPEL5, NOTCH2, FEZ2, G0S2, CCND2, F3, FSTL1, CNN3, TXK, CDH2, TMEM156, SELL, SQLE

Column: 41467_2023_37353_MOESM10_ESM.xlsx-Sheet1-Unnamed_14
Caption: used for each cell class at each classification layer are provided in Supplementary Data **7**  Supplementary Dataset 7
Genes (137): ERLEC1, SPON2, CD46, TNFSF13B, E2F3, ERBB3, SCT, RAB25, FXYD2, OGFRL1, MGST3, LRRN3, FILIP1L, ITGB4, CCN1, COBLL1, IL1R1, S100A13, CDK6, GNLY, ANKRD22, LAT, RCN3, ADAMTS6, HOPX, SYT13, DCK, APOE, CX3CR1, SMIM14, PAGE5, COXFA4L3, ITM2C, CHPF, CAPS, KCNH2, PRRX1, DPYSL3, ATP1B1, COL28A1, MAP7, EEF1G, HHIP, FGFBP2, OXNAD1, KRT14, MUC13, TRAT1, CLEC11A, PLEKHO1, LAYN, PEA15, ZBTB16, FAM133A, ELF3, RGS18, DIO2, LAMB3, SLC27A5, FBP1, CITED1, ARHGAP30, PEG10, CCDC88A, RHOC, IL7R, DPYSL5, OXCT1, STARD3, MAB21L2, KLK6, SOX17, TMPRSS2, LRRC26, CRYAB, CFAP251, NCAM2, NELL2, RAB17, COL2A1, PRSS12, GLS, PAX8, CMC1, DPEP1, DSC3, MLPH, TOX, NRG1, DNM3, RHOH, COL6A3, GALNT2, SELL, TMEM158, ITGB8, TENM2, S1PR1, TIE1, CNN3, TRABD2A, SCG5, ABL2, ODC1, SERPINA1, CYP1B1, S100A16, NCF2, CTAG2, DHCR24, FCGR2B, LGALS4, NOTCH2, THY1, MT1E, RAMP1, HLA-DPA1, S100A1, S100A9, WFDC2, SYT1, CAPG, C1orf21, COL8A1, TXNIP, CREB5, ASAP2, LRRC17, DHRS9, PHGR1, IL1R2, CTLA4, CSAG1, CHTOP, LTAP1, SMC6, RBP7

Column: 41467_2023_37353_MOESM10_ESM.xlsx-Sheet1-Unnamed_15
Caption: used for each cell class at each classification layer are provided in Supplementary Data **7**  Supplementary Dataset 7
Genes (140): ZBTB16, C1orf54, RBP1, TBXAS1, CXCL13, DCN, F3, EMB, PMP22, LXN, MMP2, FAM89A, OCIAD2, TXK, ANKRD28, LY6K, ITM2C, KCNK1, NETO1, LY6D, TPM3, FGF13, FAM133A, PLEKHO1, MAL, HLA-DPB1, PPP1R1B, DPP4, SMC6, CEP15, MALL, CD46, ARL4C, SNAPIN, EFEMP2, AK5, CYGB, IL11, FOXA1, AQP5, CFH, CD86, WNT7A, TPR, C1QTNF6, IGFBP5, FGD4, TFDP2, GLUL, BDNF, IL33R, PKIB, RGS2, SLC39A1, LYAR, QPRT, LSP1, GPATCH4, PFDN2, MLLT11, CORO1B, FCER1G, TMEM176B, S100A2, BCL11A, BIN1, MPPED2, TIGIT, S100A13, CKS1B, STC2, ASPHD1, HMGA2, INPP4B, CDKN2A, UGT2B7, MSN, TLX2, HOPX, TPD52L1, BEX1, PPP1R12B, WNT5A, MT1M, RIPOR2, PTGIR, JCHAIN, MORC4, NT5E, SOX2, PTGR1, CCDC88A, MGST3, MSLN, ID4, ELF3, INHBA, TSPAN1, PPM1K, CDC42EP5, GEM, PDZK1IP1, ARHGAP6, USP49, EPDR1, RHOC, SP110, RGS1, TBX3, FOXA2, IKZF2, S100A12, AUTS2, ARHGAP29, ARHGEF12, FGFBP2, MEIOB, TMEM139, HOXA9, C19orf33, KRT5, DPT, CREB3L1, ABL2, PALMD, COL9A3, AUP1, SDC1, PCSK1N, PLAUR, MDM4, RAB13, ZAP70, KISS1, LRRC17, STEAP1B, SATB1, COL6A3, CDH1, SRARP

Column: 41467_2023_37353_MOESM10_ESM.xlsx-Sheet1-Unnamed_16
Caption: used for each cell class at each classification layer are provided in Supplementary Data **7**  Supplementary Dataset 7
Genes (140): CRIP2, PTHLH, PAGE5, EPCAM, FBN1, FCRL1, CTAG2, CDH1, S100A2, FKBP11, CYP4F3, GYPC, PTPN4, SP140, HDGF, FAM20C, MGAT4A, MGLL, BTLA, PTGES, CD36, FCGR2B, ADAM15, MYL9, CTSH, SPARCL1, TXK, GAPT, BTG2, SORD, PAPSS2, FYB1, RIN3, ATF3, RGS1, IGFBP2, PLEK, CNTN2, VIP, CDH2, C5orf46, ARHGAP24, CCR8, RAB13, SDCCAG8, BCL11A, HDLBP, LY6K, ZNF638, PRSS3, TMEM176A, CNN3, FAM241A, CCN2, GZMK, PPP1R14A, S1PR1, MEOX2, PHOX2A, DAAM2, ID4, CHST2, NR4A2, UBE2Q1, CALB2, UCHL1, S100A16, RNASET2, FCGR3A, VGLL1, FERMT1, GPATCH11, PRRX1, PPP2R2B, LTAP1, MBNL3, CREG1, BHMT2, CENPW, PLEK2, MANF, TRAT1, GPC3, S100A8, IL1R1, GPR137B, S100A12, LAYN, CD46, RIPOR2, HTRA1, FGFBP2, CCDC80, LBR, PASK, EPS8L3, PEG3, PCSK1N, ALDH1A1, BIRC3, TBX3, CKS1B, EFHD1, NPL, TGFBI, PTN, CCDC152, EPDR1, SULF2, NMU, DHRS2, LILRA4, TESC, MYO7A, MFAP5, MGP, MZT2A, JMJD6, CREB3L1, CRYAB, ITM2C, EVA1A, CD44, PPFIA2, RUSC1, IL7R, HOXA10, TMEM88, PTRHD1, DCDC2, FXYD3, COLEC11, LXN, SMKR1, LARP6, RGS18, ADAMTS6, KRT6A, LEF1, NR0B1

Column: 41467_2023_37353_MOESM10_ESM.xlsx-Sheet1-Unnamed_17
Caption: used for each cell class at each classification layer are provided in Supplementary Data **7**  Supplementary Dataset 7
Genes (142): KLK6, PBX1, ST3GAL1, TMEM123, ANKRD28, ITM2C, CDC50B, S100A13, RHOC, RAB34, FGF1, VCX, PRSS12, PLEK, CD96, MPPED2, HPCAL1, NCF2, CFH, PPM1K, VAMP8, GPM6B, VAMP5, FSTL1, COL6A1, RGS5, PTGR1, FLAD1, NOSIP, EFNA1, SPATS2L, CMC1, CSAG1, TMEM176A, ITGB8, ELF3, KCNMA1, RGS13, BICC1, GALNT6, INA, CFAP251, NEXN, MLPH, SORBS2, BEX2, PRAC1, GZMK, GPATCH4, CXCR6, MAGEA12, RAB25, CDH17, NENF, ABL2, CRTAM, SYCP2, SP100, C6orf132, BMP4, KRTCAP3, ATP1A1, AMIGO2, HHEX, SPP1, CASC3, MEIOB, SLIT2, GZMA, F2, RNF212, RET, GPC3, CD33, IGF2BP1, RNF43, FZD8, CCL26, S100A16, NRG1, BOK, HOMER2, DCDC2, FMOD, FGFBP1, EPS8, CD40LG, C5orf46, MNDA, MZB1, AP3M2, MAGEA3, IFNGR1, TRAF3IP3, CREB3L1, TSPAN4, GATA3, SPOCK2, BCL11A, GPR137B, ATP1B1, SPON2, CKS1B, MDM4, CA12, HOPX, CDC42BPA, GYPC, RAPGEF3, ICA1, EEF1A2, FXYD2, PTPRC, CYTIP, EGFR, TBX21, SH2D1B, PRCD, PRSS3, HS3ST3A1, SRPRB, ETS2, PALMD, EXOC6B, H1-0, S100A8, PGF, LDLRAP1, HADHA, INHBA, EVA1A, SPTSSB, TMEM63A, MDK, DAB2, IFI16, MED12L, MALL, DDR2, LAYN, ETFRF1, RASSF6

Column: 41467_2023_37353_MOESM10_ESM.xlsx-Sheet1-Unnamed_18
Caption: used for each cell class at each classification layer are provided in Supplementary Data **7**  Supplementary Dataset 7
Genes (139): ITGA6, BANK1, CDX1, RFTN1, RAB31, DKK3, SYNPO2, LPGAT1, ALDH3A1, PTMS, FYN, SPOCK2, HDGF, MRC2, INPP5D, CXCR4, COL9A3, EPCAM, RGS1, LAMA3, GPR160, IGF2BP2, TMSB15A, SERPINB5, GAL3ST1, PLCXD2, IFI16, SLIT2, TIGIT, TAGLN, CD247, ANKRD28, TMEM255B, NPPB, LST1, GLUL, PIK3R1, GBP1, SH3YL1, MYL9, TRABD2A, PGF, FGB, MEST, PNMA5, MNDA, S1PR1, PERP, ADAM15, CDA, SLC8A1, CD46, SSR3, EPN3, SLC12A2, CD48, RASGRP3, AFF3, GZMK, RAB13, PTRHD1, LMNA, CKS1B, NUAK2, GPATCH4, CD5, FYB1, HOXA7, ENTPD1, FCER1G, QPCT, CDH6, CX3CR1, KISS1, PRELP, APOA1, S100A13, DUSP9, FGFBP2, TRIP6, FIBCD1, CAPN8, CAMK4, CCDC88A, PLAU, SPDL1, TBX3, INKA1, PRSS12, PRPH, LCP1, DCT, PPP1R2, BOK, KRT23, GPX2, ELF3, PRLR, C1orf162, TFPT, RGS13, PLP1, S100A2, FST, IRF4, LRATD1, ELAPOR1, RNASET2, S100P, COBLL1, IGFBP7, AXL, GATA3, MET, PLXDC2, MAB21L2, NT5E, INPP4B, RBP7, COL6A2, KLRB1, MLPH, MAPKAPK3, MESP1, IL32, GMPPB, MAL, CCNA1, CTHRC1, POSTN, DUSP23, PDLIM1, MAGEA6, HGF, AK5, PEG3, MTX1, ATF3, PDLIM4

Column: 41467_2023_37353_MOESM10_ESM.xlsx-Sheet1-Unnamed_19
Caption: used for each cell class at each classification layer are provided in Supplementary Data **7**  Supplementary Dataset 7
Genes (135): GATA2, CFAP251, PRR15L, CDH2, ENTREP3, PAGE5, PDCD1, FHL1, TFDP2, BMERB1, CD4, HOXC13, STOM, GORASP2, C1QTNF6, SPOCK1, PTHLH, ERBB2, CCDC57, MARCHF1, BTG2, SPON2, CKS1B, COL2A1, RASEF, MTAP, CYGB, AFAP1L2, RNF212, FGG, RAB25, TSPAN33, PLOD2, TUBB2B, SERPINE1, DCDC2, FXYD2, RHOH, GPATCH4, SPINT2, SULF2, UCP2, ECM1, ARHGAP15, NENF, PLAC8, IL7R, SYT1, ITGB8, CCNG2, NPY, EFNA1, L1CAM, XCL2, FYN, SAMD3, SDCCAG8, LIN28A, ACTG2, BHLHE40, DNER, ZEB1, ATP1B1, TCF7, FOXC2, FCER1G, HDGF, TRAF3IP3, CRABP2, GALNT14, ATF3, C1R, COTL1, S100A16, PTGIR, ITPRID2, AKR1B10, MANF, HOOK2, CDKN2A, LRATD1, GLIPR1, MAP4K4, NPL, TC2N, CACNA2D3, MT1A, CCDC88A, SOX4, CDCP1, EFNA5, RCSD1, CRH, PPFIA1, GZMA, ARMH1, MAL, BEX4, PNMA5, KCNH2, VAMP8, YBX3, NEXN, MXD4, SPRY1, RAB13, FCGR2A, SEZ6L2, FXYD3, SMIM22, CAPN2, PGF, IGFBP3, C8orf76, AFF3, CDX2, HADHA, IFT57, GPR137B, AMBP, GPA33, CD38, CHRNA3, RHOF, SLC1A4, NT5E, CTAG2, SLC20A1, CXCL14, LAG3, TMEM255B, ZNF638, TXK, RASSF8, DPYSL3

Column: 41467_2023_37353_MOESM10_ESM.xlsx-Sheet1-Unnamed_20
Caption: used for each cell class at each classification layer are provided in Supplementary Data **7**  Supplementary Dataset 7
Genes (137): LPXN, CYTIP, CLDN3, GJB5, CDKN2A, EXOC6B, ARF4, SLC2A8, CAPG, SPON2, JCHAIN, CRYAB, RGS1, SLC8A1, NID1, TMEM176A, STK17A, HOPX, EAF2, ANPEP, HPGD, PLAU, PDK1, IRX5, CD34, GFRA2, ST3GAL5, KLRD1, C1orf21, HES6, SAMD3, PLOD2, HDGF, KRT86, PRCD, IL6ST, ZNF385D, NR4A2, PLEK, INA, EPHX1, MPC2, MYOT, SLPI, SERPINF1, SDC2, SELL, SOWAHC, PPARG, LAPTM4B, CD46, PMF1, MAGEA10, EGFL7, GPR183, NCKAP5, PHYHD1, MEF2C, TFF3, TNFRSF25, IGFBP5, EDN3, HLA-DRB1, LAMB3, FILIP1L, EFEMP2, EDNRB, S100A13, PPP1R1B, KRTCAP3, RPP25, STMN3, PACSIN1, MLLT11, MAB21L1, PRKG1, FEZ1, ASPHD1, PTN, FAM162A, LMNA, LTB, NES, SOX17, PLAC8, WSB1, FAM174B, GYPC, COX20, TSHZ2, KLK6, IL32, FCGR2A, FOXG1, RASGRP3, COL9A3, GALNT3, ACKR1, TGFBI, RARRES2, FZD8, RAPGEF3, SOX15, GLUL, PFDN2, SCG2, RBM47, IL18R1, BACE2, CALB2, MFAP5, GPATCH4, GLIPR2, CTAG2, GAL3ST1, LBR, MARCHF1, DCN, RHOV, ANKRD28, COBLL1, BASP1, LPGAT1, CXXC5, NCF2, OCIAD2, FLNC, CPA3, MGLL, KRT81, CENPF, DNER, CSTA, CKS1B, TBX3, NIN, DAAM2

Column: 41467_2023_37353_MOESM10_ESM.xlsx-Sheet1-Unnamed_21
Caption: used for each cell class at each classification layer are provided in Supplementary Data **7**  Supplementary Dataset 7
Genes (139): LY6D, PHLDA1, NCR3, LEF1, CENPV, MAST4, FYB1, RNF212, RNF43, RAB13, EPS8, MBD4, LYST, CCL20, STEAP2, TSTD1, MICAL2, PTPRC, EMILIN1, ODC1, CLIC3, RSPO3, NCF2, PRRC2C, GALM, PAX8, MLPH, SDC2, DUSP23, IGFL2, SYNE4, TMEM40, ATOSA, LYAR, STK17B, FABP6, ENTPD6, CERS2, TRAF3IP3, SEC61A1, IGFBP7, SNX2, MITF, ANKRD39, GPC3, NPPB, PRCD, MAGEA12, TCF4, CSRP2, ETFRF1, SLC20A1, ATP1B1, CDH1, DAB2, BAALC, CHPF, HDGF, MBNL3, INHBA, HS3ST1, GNA15, CHN1, TBX3, SYTL3, LAT2, INA, SPCS3, GPX3, CDH2, NCAM2, MAL2, CDCP1, IL7R, CSPG4, TRIM55, CAPG, NENF, FAM229B, ASB5, SULF2, KLK11, MT1F, ICAM2, LRRC26, FEZ1, IGF1, RFLNB, CLDN4, G0S2, GALNT3, S100A1, SPDEF, TRIM2, TES, MEIOB, TFPI2, APOA1, SOX11, UCHL1, MAP4K4, IL1RN, LRP1B, CCDC88A, UNC13D, BEX1, NID1, FLG, EPCAM, NRP2, GALNT14, LMNA, XKR4, SCN9A, MAP1B, PFDN2, CAMK4, IL3RA, ATF3, CAPN2, PRKG1, TM7SF2, IFNG, HLA-DPA1, HES1, TUBB2A, CCR7, PLAC8, ISG20L2, THEMIS, LIMS1, HNF1B, MAGEF1, CRABP1, ISG20, PTCRA, ENAH, VCAN, FOSB

Column: 41467_2023_37353_MOESM10_ESM.xlsx-Sheet1-Unnamed_22
Caption: used for each cell class at each classification layer are provided in Supplementary Data **7**  Supplementary Dataset 7
Genes (138): GFRA1, LXN, PROC, NRG1, CERS6, CD28, TMEM156, RSPO3, CREB3L1, SESN3, SPTSSB, CLDN7, GPATCH4, NRP1, KCNG1, HS3ST3A1, PLEKHH2, SAMD3, CLDN3, PRLR, NLRP3, FN1, TNNI3, SEL1L3, NENF, RALGPS2, CSTA, MGST1, LBR, RUNX2, SPARC, MAT2A, RASGRP2, SOX15, CSRNP1, HEMGN, PTPRN, ITGA10, MATN2, GREM1, RAMP1, ATP6V0E2, RBP4, TAGLN, ZEB2, RAB13, FOXJ1, CHRNA3, CAPG, LTB, TUBB2A, PBX1, SELENOP, LAPTM4A, GLRX, FGFBP2, CXXC5, TMEM176B, AHI1, SPRY1, STK17A, NPY, ERBB3, PHLDA3, TNFRSF21, PPM1G, HPDL, EMX2, TRABD2A, CENPF, LETM2, PLEK, HPN, C1orf21, COL6A3, IGFBP7, TSPAN8, CTSC, FLNB, AOAH, KCNMA1, SNN, WNT7A, SPON2, FAM20C, DCDC2, RHOB, THBD, PHYHD1, PLAC8, DCT, CDH2, CHMP4C, TNFAIP8, ELL2, ADAM15, GYPC, NDFIP2, RPN1, HLA-DPB1, LY6K, CTSF, SOCS3, LYST, PLAAT3, GPR137B, HSPB1, ANPEP, GPR87, DCBLD2, AKR1C3, PRCC, C5orf46, KIT, SNCG, MRPL55, GLT8D2, HHIP, RHOBTB3, TUBA4A, PKDCC, THBS1, IL1B, CFAP251, SYCE3, GATA2, C12orf75, ITM2C, NCKAP5, INKA1, PYGL, RUBCNL, ID4, SYNPO2, RGS2, RAC2, LRATD2, ASCL2

Column: 41467_2023_37353_MOESM10_ESM.xlsx-Sheet1-Unnamed_23
Caption: used for each cell class at each classification layer are provided in Supplementary Data **7**  Supplementary Dataset 7
Genes (138): ODC1, MRC2, FABP5, CALB1, LYPD1, TMEM119, PI3, ECM1, COBLL1, UPK3A, HNF1B, SNF8, TLR10, LY86, FBN1, PLCXD2, GZMA, ZEB2, PLEKHO1, RBP4, IGF2BP1, LOXL3, HAS2, SRGN, LYST, SRPRB, CRB3, PPIF, FXYD3, CAVIN3, MAGEA4, NENF, IL1RN, CENPF, TXK, PTPN14, F12, TNK2, CKS1B, CDKN2A, KCNH2, CFAP251, ADAMTS6, EMB, RNF43, CST6, USH1C, BACE2, PTPRC, GTSF1, CCL20, TUBB2B, TCF7, HES4, NLRP3, HMGA2, SH3KBP1, RRAS2, KLK1, EFEMP1, MGAT5, FBP1, VIP, COL9A3, HDGF, TMEM88, MYEF2, TXNDC15, TNFRSF21, CYBA, PTGR1, ITM2C, G0S2, SAMD3, LAYN, IL2RG, CDC42EP3, OGFRL1, BMP7, MGP, SOX2, TRPM3, PNMA5, SMC5, SH3YL1, MYBL1, UTRN, TMEM71, CLDN3, APOC3, UNC13D, HDLBP, MAP1B, CD302, KIT, INPP4B, ZNF385A, AAK1, PLP2, S100A9, GZMH, ICOS, FMNL2, CTAG2, TMEM123, AKAP5, EPAS1, ETV5, EFNA1, PNP, ANPEP, HPGDS, SYT1, TSHZ2, MRPL55, GIMAP7, SDC2, IGFBP7, ABCG2, CLDN7, GPX2, EGFL7, PRCD, AREG, MAT2A, NR4A2, TINAGL1, RHOB, SOX4, UCK2, PDLIM4, UGT2B7, ATP1B1, SLC48A1, MTAP, RGS13, KRTCAP3, SYT4

Column: 41467_2023_37353_MOESM10_ESM.xlsx-Sheet1-Unnamed_24
Caption: used for each cell class at each classification layer are provided in Supplementary Data **7**  Supplementary Dataset 7
Genes (136): MARCO, CYGB, SORBS2, SSR3, SYNGR1, NGLY1, EMILIN1, CRABP2, ASRGL1, CALB2, IL7R, GPAT3, CCRL2, JCAD, CDC42EP3, SERPINA1, LYST, HOPX, SNCG, SYNE1, FABP5, GPATCH4, CD83, SLC7A11, DUSP4, SCN9A, FLT3LG, LMO7, CSTA, RGN, RPP25, GLIPR2, RGS3, CLDN4, TPD52, FAM20C, HPGD, VIL1, QPRT, CP, PLOD2, C5orf46, SPDEF, ARL4C, SPON2, LMNA, CCDC50, APOB, HOXA10, GCA, UPK3B, CYRIA, ATP8B4, GNLY, RHOQ, EPCAM, ERMN, LOXL1, UBE2T, GZMB, IL2RG, FOXA1, SLC2A8, KRT20, NDFIP1, CAPS, ALDH3A1, NRP2, FSCN1, FAM167B, TMEM176B, HACD1, HS3ST1, TMEM40, PRAME, NRN1, IL1R1, LIN28A, SYNE4, TTC39C, VAMP5, ITM2A, TMEM156, IGFN1, PPP1R14A, TRPM4, GALNT3, SLC43A1, CENPF, HOXA7, CITED4, COL4A1, COL9A3, CREB5, FMNL2, THY1, LAMB3, SEC13, FCHO1, TMPRSS2, CLU, HSPE1, EREG, UNC13D, EPHB1, ALDH1A1, RGS17, GAGE1, TLX2, ELF3, DEGS2, PTGIR, HPGDS, ANTXR1, COX20, CXXC5, GAL, PBX1, EDNRB, CDK12, MZB1, C1S, NOSIP, CFAP251, STX11, G0S2, TUBB2B, MDM4, PFDN2, RAB1A, CD2AP, H2BC9, GPR65, GIMAP5, FSTL1, HLA-DRB1
